Paper: PMC4368776
Source: Rummagene, which extracts columns of genes from supplementary tables. Genes are given as human symbols even where the study used another organism, and not in the table's order.

Column: pone.0120408.s009.xlsx-S1_Dataset-Unnamed_3
Caption: data of 479 cell lines to 24 drugs can be obtained from Supplementary Dataset (**S1 Dataset**)  Drug response data.(XLSX)  Click here for additional data file
Genes (11): TOP2A ALK XIAP CDK4 EGFR IGF1R HDAC9 MDM2 MAP2K7 ZHX2 TUBB1

Column: pone.0120408.s010.txt--Hugo_Symbol
Caption: (GEO) under accession number GSE36139. Mutation data are provided as a supplementary file named **S2_Dataset**  Mutation data.(TXT)  Click here for additional data file
Genes (25): PTEN KIT BRAF NRAS KRAS FGFR1 STK11 CTNNB1 MYC EGFR ERBB2 HRAS CDKN2A VHL MLH1 TP53 AKT1 PIK3CA FGFR2 RB1 RET JAK2 FGFR3 JAK3 APC
